Paper: PMC9169228
Gene lists read by software from the paper's tables and supplementary files (Rummagene). Names were converted to human gene symbols, whatever the organism studied; row order is not kept.

Column: Table2.XLSX-up-regulated_DEGs-Ensembl_ID
Caption: Click here for additional data file
Genes (183): ANLN APOC2 ARHGAP11A ASF1B ASPM AURKB BIRC5 BLM BOLA2B BRIP1 BUB1 BUB1B CBX2 CCL18 CCNA2 CCNB1 CCNB2 CCND1 CD70 CDC20 CDC25A CDC25C CDC45 CDC6 CDCA2 CDCA5 CDCA7 CDCA8 CDK1 CDKN2A CDKN3 CDT1 CENPA CENPE CENPF CENPH CENPI CENPK CENPM CENPU CEP55 CHRNA5 CILP2 CKAP2L CKS2 CLSPN CTHRC1 CXCL10 CXCL11 CXCL9 DEPDC1 DEPDC1B DIAPH3 DLGAP5 DLL3 DTL E2F1 E2F7 E2F8 ECT2 EME1 ERCC6L ESCO2 ETV4 EXO1 FAAP24 FAM111B FANCI FEN1 FNDC10 FOXM1 GINS1 GINS2 GINS4 GJA3 GPRIN1 GTSE1 H2AC11 H2AC13 H2AC17 H2BC12 H2BC12L H2BC13 H4C11 HASPIN HJURP HMGA2 HMMR IGF2BP3 IL4I1 IQGAP3 ISG15 KIF11 KIF14 KIF15 KIF18A KIF18B KIF20A KIF2C KIF4A KIFC1 LGALS3BP LMNB1 MAD2L1 MCM10 MCM2 MCM4 MDK MELK MET MEX3A MFAP2 MKI67 MMP11 MMP9 MND1 MYBL2 NCAPG NCAPH NDC80 NEIL3 NEK2 NUDT1 NUF2 NUSAP1 OAS1 OIP5 ORC6 OTX1 PAFAH1B3 PBK PCLAF PCNA PIMREG PKMYT1 PLK4 POLQ PRC1 PRR11 PTTG1 PYCR1 RAD51 RAD51AP1 RCOR2 RDM1 RMI2 RNASEH2A RNFT2 RRM2 RUMY3 RUMY4 SAPCD2 SEZ6L2 SGO1 SHCBP1 SHISA2 SIX1 SKA1 SKA3 SOX11 SOX4 SPC24 SPC25 TEDC2 TICRR TK1 TNFRSF9 TOP2A TPX2 TREM2 TRIP13 TROAP TTK TUBB3 TYMS UBD UBE2C UBE2T UHRF1 WDHD1 XRCC2 ZNF695 ZWINT

Column: Table2.XLSX-up-regulated_DEGs-Symbol
Caption: Click here for additional data file
Genes (184): ANLN APOC2 ARHGAP11A ASF1B ASPM AURKB BIRC5 BLM BOLA2B BRIP1 BUB1 BUB1B CBX2 CCL18 CCNA2 CCNB1 CCNB2 CCND1 CD70 CDC20 CDC25A CDC25C CDC45 CDC6 CDCA2 CDCA5 CDCA7 CDCA8 CDK1 CDKN2A CDKN3 CDT1 CENPA CENPE CENPF CENPH CENPI CENPK CENPM CENPU CEP55 CHRNA5 CILP2 CKAP2L CKS2 CLSPN CTHRC1 CXCL10 CXCL11 CXCL9 DEPDC1 DEPDC1B DIAPH3 DLGAP5 DLL3 DTL E2F1 E2F7 E2F8 ECT2 EME1 ERCC6L ESCO2 ETV4 EXO1 FAAP24 FAM111B FANCI FEN1 FNDC10 FOXM1 GINS1 GINS2 GINS4 GJA3 GPRIN1 GTSE1 H2AC11 H2AC13 H2AC17 H2BC12 H2BC12L H2BC13 H4C11 HASPIN HFE HJURP HMGA2 HMMR IGF2BP3 IL4I1 IQGAP3 ISG15 KIF11 KIF14 KIF15 KIF18A KIF18B KIF20A KIF2C KIF4A KIFC1 LGALS3BP LMNB1 MAD2L1 MCM10 MCM2 MCM4 MDK MELK MET MEX3A MFAP2 MKI67 MMP11 MMP9 MND1 MYBL2 NCAPG NCAPH NDC80 NEIL3 NEK2 NUDT1 NUF2 NUSAP1 OAS1 OIP5 ORC6 OTX1 PAFAH1B3 PBK PCLAF PCNA PIMREG PKMYT1 PLK4 POLQ PRC1 PRR11 PTTG1 PYCR1 RAD51 RAD51AP1 RCOR2 RDM1 RMI2 RNASEH2A RNFT2 RRM2 RUMY3 RUMY4 SAPCD2 SEZ6L2 SGO1 SHCBP1 SHISA2 SIX1 SKA1 SKA3 SOX11 SOX4 SPC24 SPC25 TEDC2 TICRR TK1 TNFRSF9 TOP2A TPX2 TREM2 TRIP13 TROAP TTK TUBB3 TYMS UBD UBE2C UBE2T UHRF1 WDHD1 XRCC2 ZNF695 ZWINT

Column: Table2.XLSX-down-regulated_DEGs-Ensembl_ID
Caption: Click here for additional data file
Genes (115): ABCA10 ABCA8 ABCA9 ACACB ACKR5 ACTA1 ACTN3 ADAM33 ADCY4 ADH1B ADHFE1 ALKAL2 AMY2B ANGPTL8 AOX1 AQP7 ASPA BCL6 BHMT2 C7 CAPN3 CATSPERH CCN5 CELF6 CES4A CFAP70 CHRD CKM COL4A3 CORO6 CPA1 CPB1 CSAD CSDC2 CTRB2 CTRC CYP17A1 DES DNHD1 DPT ECHDC2 ERICH6B FAM153A FAM229A FLG2 GABRR2 GCNA GNB3 GOLGA8B GOLGA8M GOLGA8O GOLGA8Q GPR17 GSTM5 H1-7 HIF3A HPD HSPB6 HSPB7 IL33R INMT JMJD7-PLA2G4B KLHL33 LENG8 LGI4 LY6G5B MASP2 MATCAP1 MMP21 MYBPC3 MYOC NDRG2 NEIL1 NPIPA2 NPIPB13 NPPA OLAH PDK4 PGA3 PGA4 PHYHIP PKHD1L1 PLA2G1B PLA2G4B PLIN1 PLIN4 PLIN5 PNISR PTH1R RASGRP2 RIC3 RIPOR3 RNF112 RNPC3 SCARA5 SCART1 SCN7A SEC31B SGCA SLC25A27 SLC25A34 SLC6A16 STIMATE-MUSTN1 SYNE1 SYNPO2 TCEAL2 TCF21 TDRD10 TNXB TRARG1 TSPYL2 UBAP1L VEGFD VIP YJEFN3

Column: Table2.XLSX-down-regulated_DEGs-Symbol
Caption: Click here for additional data file
Genes (116): ABCA10 ABCA8 ABCA9 ACACB ACKR5 ACTA1 ACTN3 ADAM33 ADCY4 ADH1B ADHFE1 ALKAL2 AMY2B ANGPTL8 AOX1 AQP7 ASPA BCL6 BHMT2 C7 CAPN3 CATSPERH CCDC39 CCN5 CELF6 CES4A CFAP70 CHRD CKM COL4A3 CORO6 CPA1 CPB1 CSAD CSDC2 CTRB2 CTRC CYP17A1 DES DNHD1 DPT ECHDC2 ERICH6B FAM153A FAM229A FLG2 GABRR2 GCNA GNB3 GOLGA8B GOLGA8M GOLGA8O GOLGA8Q GPR17 GSTM5 H1-7 HIF3A HPD HSPB6 HSPB7 IL33R INMT JMJD7-PLA2G4B KLHL33 LENG8 LGI4 LY6G5B MASP2 MATCAP1 MMP21 MYBPC3 MYOC NDRG2 NEIL1 NPIPA2 NPIPB13 NPPA OLAH PDK4 PGA3 PGA4 PHYHIP PKHD1L1 PLA2G1B PLA2G4B PLIN1 PLIN4 PLIN5 PNISR PTH1R RASGRP2 RIC3 RIPOR3 RNF112 RNPC3 SCARA5 SCART1 SCN7A SEC31B SGCA SLC25A27 SLC25A34 SLC6A16 STIMATE-MUSTN1 SYNE1 SYNPO2 TCEAL2 TCF21 TDRD10 TNXB TRARG1 TSPYL2 UBAP1L VEGFD VIP YJEFN3
